Source: Rummagene, which extracts columns of genes from supplementary tables. Genes are given as human symbols even where the study used another organism, and not in the table's order.

Genes (37): ADIPOQ, AKT1, BCHE, C5AR1, CALCA, CCL2, CD8A, CDH1, CRP, CSF2, CSF2RB, CXCL8, EDN1, F2, FOS, GCG, ICAM1, IFNG, IL10, IL13, IL17A, IL1A, IL1B, IL2RA, IL4, IL6, IRF6, JUN, KRT20, NOS2, NOS3, PRSS1, PTGS2, SP1, SPINK1, TLR4, TNF
Column: medi-101-e30184.nxml-Table_1-Merge_target

Genes (37): ADAM10, AFP, AHSG, ALB, APOA1, APOB, APOE, C3, C4A, CCN1, CP, CSF1, GNG2, GOLM1, IGFBP1, IGFBP3, IL4, IL6, MBTPS1, MFGE8, PNPLA2, PROC, RPL12, RPL13A, RPL14, RPL23, RPL7A, RPL9, RPS18, RPS24, RPS3, RPS7, SERPINA1, SPP1, TF, TGOLN2, TIMP1
Column: medi-101-e30184-s001.pdf-0-Key_target

Genes (41): ADIPOQ, AGT, AKT1, CCL2, CCL20, CCND1, CCR5, CRP, CXCL2, CXCL8, CXCR4, EGF, ESR1, GAS6, IFNG, IGF2, IL10, IL13, IL17A, IL18, IL1B, INS, JUN, LEP, LGALS1, MAPK8, MYC, ORM1, POMC, PTGS2, RELA, SERPINE1, SRC, STAT5A, STAT5B, TGFB1, TGFB3, THBS1, TLR4, TNF, VWF
Column: medi-101-e30184-s001.pdf-1-A2M

Genes (7): CSF2, IL1A, IL2, PCSK9, SELE, STC2, VCAM1
Column: medi-101-e30184-s001.pdf-2-ICAM1

Genes (21): CCL2, CEBPA, CRYAA, CYP7A1, FOS, FOSL2, GADD45G, IER3, IGFBP1, KLF6, PHLDA1, PTX3, RASD1, RRS1, S100A12, S100P, SERPINE1, SLITRK3, SOCS2, THBD, TNFRSF12A
Column: medi-101-e30184-s001.pdf-3-Differentially_expressed_genes

Genes (34): ADAMTS1, APOLD1, ARL14, AVPR1A, C5AR1, CCL20, CCN1, CDH15, CISH, CRISPLD2, CXCL8, DBP, DEPP1, EGR1, EIF1AY, EMP1, EPHA2, FAM107A, FAM124B, FOSB, FOSL1, FOXC1, HBEGF, IL1B, IL33R, IL6, JUNB, KDM5D, KIAA0040, KRT222, RGCC, SKIDA1, SNORC, TEDC1
Column: medi-101-e30184-s001.pdf-4-ZFP36

Genes (33): ADAMTS4, ALDH1A3, ARC, AREG, ATP1B3, BDKRB1, CDKN1A, MYC, NAGS, NAMPT, NLGN4Y, OSMR, PIM1, PNRC1, PPP1R15A, PROK2, PTGS2, RGS16, RND1, RNF43, RPS4Y1, RTP3, SIGLEC14, SLC25A34, SLC2A3, SLC7A1, SOCS1, SOCS3, SPSB1, TGFB3, THBS1, USP9Y, ZC3H12A
Column: medi-101-e30184-s001.pdf-5-LOC55908

Genes (41): ADH1A, ADH4, AKR1B10, ANXA13, ARL4D, ATP6V0D1, CA12, DAW1, DKK1, ERRFI1, FCGR3B, FPR2, GADD45A, GFPT2, GPR183, GPRC5A, HAS2, HIF1A, HMOX1, HOMER1, HSPA6, IL1R2, ITPKC, KRT8, MEOX2, MT1M, PLAUR, PNP, PPRC1, RERGL, RGS2, S100A8, S100A9, SERPINB2, SLC20A1, TNFAIP6, TREM1, TRIB1, UAP1, VCAM1, VNN2
Column: medi-101-e30184-s001.pdf-6-CXCR2

Genes (28): DEFB1, DHRS13, ENO3, FBXO2, FNDC5, GADD45B, IGFBP2, IL1RN, IL32, INHBE, ITIH3, LDLR, LGALS1, LGALS3BP, LGALS4, MET, MT1A, NNMT, OXT, RAMP1, RETREG1, SLC22A7, SPINK1, SRD5A2, THRSP, TMEM98, UBD, YRDC
Column: medi-101-e30184-s001.pdf-7-CXCL2

Paper: PMC10980383
